Paper: PMC12824659 (part 7 of 9)
Gene lists read by software from the paper's tables and supplementary files (Rummagene). Names were converted to human gene symbols, whatever the organism studied; row order is not kept.

Column: BLOOD_BLD-2024-027692-mmc9.xlsx-Zhang_et_al-Unnamed_75
Genes (383): PIK3AP1, IKBKB, PIF1, SAP130, PARP10, FCRLA, PACC1, FLNB, CCDC18, POLQ, TNNI2, LGMN, LILRA4, VAV1, ERP29, BRCA2, DESI2, CDKN2C, MASTL, PALD1, DGKZ, TUBB, STK11IP, SETBP1, VAMP1, RAD21, ADD1, TNFRSF21, NEK2, HMGB2, SREBF2, CEP55, RPL36AL, CEP164, MIDEAS, YEATS4, SCAMP4, DCPS, IFNAR2, HYOU1, GORASP2, ACBD5, LMF2, CSF2RB, H3C2, ZCCHC8, DIAPH3, ARHGAP33, MZT1, P2RY14, GTSE1, AURKB, RAB11FIP1, CDKN3, SSR2, KIF14, CDK5RAP2, CKS1B, LYSMD2, ELMO2, CENPN, ZNF791, PRMT7, TMEM39A, TGFBI, KCNK17, TRAF4, MDFIC, JADE1, NADK, ARCN1, DOCK2, COBLL1, PIK3CG, KIF23, SLC39A10, ZDHHC12, ARF1, CDK2AP2, POLB, KCNK10, SACK1D, OPN3, PLP2, CYP46A1, TUBGCP3, APBB1IP, IRF7, COPE, TP53I13, LIMD1, CCSAP, SH2D3C, RERE, UBR2, SASH3, ZDHHC17, CLPTM1, SMARCB1, IGF2R, PIN1, TASOR, TDP1, SPIB, KIF18A, SAP30L, PLK4, MELK, RAP1GAP2, KRR1, NRF1, ITM2C, KIF11, SCAF11, ANAPC15, TMED10, DTX2, FAABTP, HYI, UBE2J1, CYB561A3, NUDT22, APP, MAD2L1, KIF20B, STAG1, TM9SF2, NIBAN3, MAP1A, DNAJC1, TACC3, ARFGAP3, CARD11, NXT2, STIL, RALGAPA2, CDK1, DDA1, ZFAT, ANTXR2, CDKN2D, DCTN1, CENPE, CDC25B, TCF4, PSMB10, NFX1, RASSF2, GOLGA4, H3C8, CYTH4, FOXM1, PIAS3, PPP1R9B, TTF2, MTMR1, PDGFC, SLC15A4, MICB, FCHSD2, NIN, ARID3A, PI4KA, SYS1, BIRC5, CENPO, NCAPD2, CDCA8, UVRAG, TTK, NAPB, NCAPG2, GIT2, DOCK8, MPHOSPH9, KPNA2, UBE2E2, CYFIP2, STAMBPL1, FAM111A, QRICH1, ARHGAP19, MAPKAPK2, IL16, CDYL, SKA3, GAPT, PREX1, KLC1, GMEB1, ECT2, DHPS, CENPL, PPM1K, USF2, ARHGAP11A, GGA2, HJURP, UBE2C, APH1A, DBNL, CCDC50, MAP2K6, TMPO, PROC, FAAH, SHCBP1, ARHGAP4, STX7, MCOLN2, TMUB1, PACSIN1, GGNBP2, ING3, ARMCX6, UGCG, RUFY3, SNAP29, SFT2D2, MGME1, MAN2B1, KIFC1, FBXO5, DDAH2, KCTD5, SHD, CYSLTR1, EPHB1, TROAP, ARHGAP25, BUB1B, SEL1L3, VEGFB, OAZ2, GGH, AMIGO2, ATAD2B, SPNS3, CENPA, RBL1, KIF20A, PCF11, SUMO3, ANLN, AP3B1, NCAPH, ASMTL, INCENP, ASPM, LILRB4, ADAM19, USF1, ARHGAP11B, SMAD3, TOP2A, FOXN2, CD2AP, MND1, NUDT17, HPS3, BCAR3, CCDC69, SERHL2, UBALD2, CDCA2, PPP6R1, CLEC4C, KIF2C, MED30, IL3RA, FZD3, RNASE6, SPAG5, CCNF, UBE2S, RREB1, PLAC8, SCN9A, IDH3A, ZNF407, SPCS1, SEC61B, SLC7A11, NTAN1, BLNK, H4C3, RAC2, ASIP, FHIP1A, GXYLT2, WDFY4, DNAJB11, PRR11, N4BP2, CENPF, CNPY3, IGFLR1, SCAMP2, NFYA, RAB4B, TMEM39B, TMEM109, H3C4, HS3ST1, ARL6IP1, HMGN2, MKI67, CORO1C, DUSP10, SKA1, SMIM14, B4GALT3, DBI, SERINC2, NUCKS1, PTGER4, MXD3, SCRN1, CEP152, MYL12B, PRC1, NCAPG, CIB2, IL18R1, NUSAP1, PRKCB, SEPHS1, DCTN3, RUNX2, AP4B1, TRPT1, MFGE8, HERC5, PABIR2, MTFR2, SRGAP2, CMC2, MLF2, SLC9A7, MPZL1, PLD4, CRYM, PIGT, PFKFB2, NUF2, SGSM3, HP1BP3, E2F7, EIF4A3, CEP76, TAF8, PPP4R1, TACC1, SMPD3, EMC9, PIP5K1A, LDLRAD4, SUN2, VAMP8, SEC61A2, MS4A4A, IRF8, SLC7A6, MAST3, SCT, PHF19, CD47, TTF1, PLXNA4, PRKCD, CEP128, NDC80, MYEF2, TRIOBP, DTX4, CLCN5, GRSF1, HIVEP1, PTPRS, OFD1, MPPE1, RPS6KA4, KIF22

Column: BLOOD_BLD-2024-027692-mmc9.xlsx-Zhang_et_al-Unnamed_76
Genes (149): HLA-DMB, ZDHHC12, SLC1A4, MTHFD2, SH2B3, CIITA, WAS, NDRG2, HPS3, SAMHD1, BIN1, SHCBP1, RGS19, MTMR11, ASGR2, REEP4, COL9A2, FUOM, CAPN2, PLD4, ARF5, MICB, B3GNT7, RPS6KA4, NIBAN1, S100A10, NUP210, KCNK6, EHBP1L1, PPM1J, PIK3R5, SPATS2L, DDIT4, NCKAP1L, CYRIB, THEMIS2, ITGB7, CAPG, ENHO, CORO1A, MTCH1, OSBPL8, APH1A, MAP2K1, NAGA, ELF4, CTSZ, OXSR1, CLEC10A, COTL1, GMEB1, PLCB2, FMNL1, OTULINL, PHF19, DDB2, CTSH, LYZ, PRR11, CES1, PLBD2, SLC25A1, UBE2Q2, MAP7D1, ANXA2, SLC8A1, HLA-DQB1, PARVG, SIRAL2, LILRA1, SNRNP25, CFP, TMEM109, ABI3, FBLN2, MED15, PTPN9, SULF2, ACAA1, MYD88, WDFY4, HLA-DMA, RNH1, FCER1A, AKR7A2, HLA-DPA1, PAK1, UNC93B1, PMM1, CIMAP1B, ALDH7A1, SLC25A28, ACP3, FLII, DPYSL2, TBCB, HCLS1, ATP6AP1, SLC12A9, BID, PPT1, NRM, ZNF296, ARHGAP30, STAC3, ST14, HCK, HAVCR2, BLOC1S1, FGD2, ANXA5, CSK, VDR, APAF1, MTMR14, NTAN1, AXL, CST3, LILRB4, LILRA2, NSMF, CALCRL, FLOT2, CEP55, KIAA0930, ALDH2, TMUB1, ETHE1, AP2S1, LTK, GPR183, UCP2, INPP5F, GNB2, SEMA4A, TYK2, UPK3A, RNPEP, MAP4K1, ACOT7, CBL, DBNL, RALA, CRIP1, GPR160, ABHD12, PLOD3, PLK1, CTSV

Column: BLOOD_BLD-2024-027692-mmc9.xlsx-Zhang_et_al-Unnamed_77
Genes (54): DDB2, B3GNT7, KDM2B, H1-1, TMEM107, DBI, DHTKD1, AKR7A2, SAMHD1, PRR11, MICAL1, IRF5, INSR, IL6R, GPT2, ESYT2, DTX4, ARHGAP19, SLC25A28, MTMR11, LRRC8C, TMUB1, DPYSL2, PHF19, NREP, SHCBP1, PRR14, NUP210, ALDH7A1, SERPINB8, CBFB, SLC2A4RG, BRPF1, IRF8, ST14, PLCB2, ZDHHC12, SLC25A1, CBL, FLT3, KIAA0930, CEP55, FUOM, RPS6KA4, POLD3, RPS6KA3, NXT2, STIL, HAAO, UVRAG, PAK1, NAGA, PLD4, BRI3BP

Column: BLOOD_BLD-2024-027692-mmc9.xlsx-Zhang_et_al-Unnamed_78
Genes (100): ZNF296, NSMF, ELF4, SLC12A9, NIBAN1, APH1A, HLA-DQB1, SLC8A1, IL1RN, PRCP, CES1, NDRG2, DDHD1, PLBD2, HLA-DMA, AXL, CSTB, STAC3, IL13RA1, ALDH2, APOBR, CST3, FBLN2, TPP1, ARPC1B, ITGB7, CAPN2, MTCH1, ACAA1, CLEC4A, NAGPA, HLA-DPA1, CYRIB, FCER1A, CTSZ, SNX30, APAF1, SEMA4A, BIN1, ETHE1, CYP2S1, RNH1, CASP1, MTMR9, HLA-DQA1, MYD88, CALCRL, COTL1, VDR, OXSR1, PRKAG2, GPRIN3, BID, CFP, LGALS1, ACP3, SIRAL2, ENHO, CD300C, PNPLA6, CLEC10A, RARG, PON2, ITGB2, ZNF487, PIK3R5, ST14, RNPEP, RCC2, IFI30, HEXB, MAP2K1, S100A10, PPT1, CTSH, LY86, HLA-DMB, ABR, CTSV, ZNF385A, ALCAM, FGD2, SAMHD1, ANXA2, LYZ, GPR160, HLA-DRB1, CIITA, ANXA5, UPK3A, PLOD3, HAVCR2, COL9A2, DNASE1L1, CAPG, KCNK6, SULF2, TTYH2, MAP4K1, DPYSL2

Column: BLOOD_BLD-2024-027692-mmc9.xlsx-Zhang_et_al-Unnamed_79
Genes (42): MVP, MTMR11, ZNF487, CHAMP1, IRF8, HDAC9, NDRG2, IRF5, UVRAG, ATP6V1A, SEMA4A, PIK3R5, NCKAP5L, CIITA, ST14, STAC3, SLC12A9, CBL, RASA4, HCLS1, KIAA0930, BLTP2, PPM1J, PLD4, APAF1, CALCRL, ITGB7, PARL, FLT3, INSR, RPS6KA4, IL6R, RPS6KA3, B3GNT7, NAGA, DPYSL2, SAMHD1, RNPEP, ALCAM, PLCB2, ABR, CD33

Column: BLOOD_BLD-2024-027692-mmc9.xlsx-Zhang_et_al-Unnamed_80
Genes (177): GPRIN3, TNFRSF21, RNPEP, GLIPR1, LILRA2, TCTN3, YIF1B, TNKS2, POR, SRGAP3, SEC23B, S100A10, COL9A2, CD1D, PLCD1, OAF, HLA-DPB1, CASP1, MAP4K1, BIN1, ACAA1, SULF2, GRN, CPVL, ANXA5, GPR84, FLII, APAF1, CES1, ELF4, ITGAX, PLSCR1, PEA15, ALDH2, TLE3, HEXB, PLBD1, CYP2S1, FGR, HLA-DMB, HCK, EMP3, CSTA, CAPN2, PIK3R5, CLEC10A, APOBR, CHN2, SH3BP5, HLA-DQA1, UPK3A, ENPP4, CTSZ, SMOX, COTL1, TBK1, EMILIN2, CTSH, ADAP1, CAPG, ADAM15, CEBPD, HAVCR2, FBLN2, FGD2, SAMHD1, SCGB3A1, STAC3, RELT, HLA-DQB1, MAP2K1, MYD88, WAS, TPP1, RBM47, ADAM28, NAGA, KYNU, ASGR2, LILRB4, REEP4, GPR183, HLA-DRB1, AP1S2, SLC8A1, CSF2RA, BASP1, TRMT6, NSMF, SH2B3, TYK2, ETHE1, CLEC4A, SNX30, CFP, TES, UBE2Q2, PAK1, TOR2A, FCER1A, IFI30, TMEM109, LY86, IL13RA1, FBXW7, PLAUR, PPT1, ELOVL1, IL1R2, PLEC, RAB5C, STX11, KCNQ1, RALA, AKAP13, SYAP1, PDE2A, ARHGAP26, CST3, CYRIB, HLA-DMA, PRKAG2, CNPPD1, CD1C, ITGB7, CALCRL, ZBTB43, ATP6AP1, JARID2, FMN1, CTSV, EEIG2, RCC2, FURIN, MTMR9, NDEL1, ARHGAP30, HPS3, MTHFD2, FBP1, SH3BP2, DDIT4, ACP3, MTCH1, TTYH2, HGSNAT, VDR, CASP9, CD86, FES, RNH1, PRCP, ADAM8, CIITA, AK5, ANXA2, MALT1, HLA-DPA1, KCNK6, CD33, RASSF4, ENHO, BID, CSTB, RARG, MTMR11, CD300C, ZNF385A, IL1RN, ITGB2, BAK1, SEMA4A, IFNGR1, ARRB2, NDRG2, OXSR1, LYZ

Column: BLOOD_BLD-2024-027692-mmc9.xlsx-Zhang_et_al-Unnamed_81
Genes (189): IL4I1, PRCP, TNFRSF21, ACAA1, PEA15, PLSCR1, TTYH2, HLA-DMB, FES, NRIP3, CXCL16, TIMP1, MOB3A, RNH1, SCGB3A1, ARF5, CMTM6, HLA-DPB1, SYNGR2, RCC2, MAP3K8, KCNK6, CHMP2B, CNPPD1, PHACTR1, MTCH1, UPK3A, ENHO, CD83, FCER1A, IFNGR1, LYPD3, PDE2A, RASSF5, CSF2RA, HAVCR2, BIN1, SEMA4A, POR, CIITA, HLA-DQA1, PRKAG2, AP1S2, TOB1, BEST1, UBE2F, CHP1, CHN2, AREG, ADAM28, BASP1, TES, FBXW7, ST8SIA4, CLEC4A, FHIP1A, CASP9, GPRIN3, BAK1, ETV3, PON2, CPVL, COTL1, HGSNAT, STK17B, MAP2K1, RNF144B, RILPL2, SFT2D3, HLA-DRA, NDEL1, ATP1B3, CD300C, MALT1, ALDH2, SH2B2, PDE4A, DUSP4, PPP1R16A, TMEM9B, MINK1, SNX30, APOBR, KLF4, PFKFB3, LSP1, CEBPD, LY86, RAPGEF1, SAT1, OXSR1, IL18R1, MYD88, FOS, EMP3, GPR183, SYAP1, ZNF467, SH2B3, SLC8A1, CBX6, ARL4C, CAPN2, EMILIN2, SMOX, ADAM8, IQSEC1, GNA12, ELOVL1, THBD, TAMALIN, NR4A1, FURIN, COL9A2, DENND1B, CFP, CD1C, ITGB2, NSMF, HLA-DRB1, ARF6, APAF1, TENT4B, GPR65, CLEC10A, PIK3R5, SULF2, CSTB, DSE, CYP2S1, IFI30, MEFV, EEIG2, EPB41L3, KCNQ1, SH3TC1, CD86, SRGAP3, TCTN3, IL1R2, BANP, VDR, CYRIA, CREM, FGD2, STX11, AKAP13, CST3, PLAUR, ZNF385A, PLCD1, GPR137B, RAB8B, SH3BP2, NRARP, DDIT4, GNA13, NR4A3, RAP2B, SAMSN1, IL13RA1, PHLDA2, FBLN2, CHMP4B, SLC16A6, CLECL1, INSIG1, NR1H2, BAIAP2, NLRP3, BID, LGALS2, HLA-DPA1, JARID2, CASP1, ITGB7, CTSH, SH3BP5, RBPJ, TRMT6, RIPK2, RALA, S100A10, CACUL1, HLA-DQB1, HLA-DMA, ITGAX, FGR, CLIC2

Column: BLOOD_BLD-2024-027692-mmc9.xlsx-Zhang_et_al-Unnamed_82
Genes (386): MED26, ARMC5, WDFY4, RAB40B, USF1, TMX3, IL17RA, ST14, TSEN54, CREB3L2, HIVEP1, TMEM39B, INPP4A, SEC61B, SLC1A4, RNF11, SLC35E1, DTNBP1, ASPH, LYN, PTCRA, ZNRF2, CUEDC1, A1BG, SH2D3C, TSPAN13, NPC2, GRAMD1B, ULK1, CCDC183, FAM53C, SCAF11, PBX2, ANKRD53, DTX2, RFTN1, ZRANB2, RNASET2, HERPUD1, CCDC88A, TOR1AIP1, TMEM39A, PI4KA, OPN3, ZNF350, FRMD8, PFKFB2, U2AF1L4, CORO1C, UFL1, ERP29, SFT2D2, NUDT22, TP53I11, NADK, NGLY1, TRIM22, PHLPP2, TRAM1, MZB1, BANP, SEC61G, ZNF791, WDR26, ZDHHC17, SCT, RHBDF2, MFSD12, KCTD5, PPP1R14B, PPP1R2, MPEG1, SETBP1, AP1S3, SLC18B1, ASIP, ZBTB33, SEC61A1, PTPN1, ELMO2, UGCG, FAABTP, POLG, TM9SF2, L3MBTL3, TPM2, SERPINB9, RNASE6, LASP1NB, SPIB, BCAR3, DNAJC4, VASH2, DERL3, DMXL1, MPPE1, IRF8, ADAM19, PREX1, IGFLR1, SLC20A1, DSTN, DGKZ, SLC7A5, SSR4, MLF2, LILRA4, CLN8, RREB1, USP15, ATOSA, CSF2RB, ATAD2B, SCFD1, PLAC8, FCRLA, EIF4A3, SEMA7A, YPEL5, WRAP73, PACS2, ARFGAP3, MCOLN2, COG3, ZCCHC8, TACC1, GGA2, USP7, STAMBPL1, GAB1, ARID3A, ST3GAL5, PHYKPL, SYS1, ANKRD11, PHACTR1, MYCL, TMED10, SERTAD2, KIAA2013, RELL2, LILRB4, RASSF2, ITFG2, MAPKAPK2, PROC, IRF2BPL, PPP6R1, CDC14A, SCARB2, PTPRS, TENT4A, CPED1, CLINT1, OTULINL, IL3RA, BTAF1, CYP46A1, LRP8, MIDEAS, ADCY7, TTYH2, LIMD1, PTPRE, SEPHS1, LDLRAD4, MXD4, DDB1, CD2AP, SLC7A6, SLC7A11, SIDT1, SMIM7, LPIN1, CDC40, TNFRSF21, MSL3, EPHB1, KDM3B, CRYM, GUK1, RNF149, CDH23, DNASE1L3, CIB2, PARP10, YME1L1, RAB11FIP1, JKAMP, SUPT5H, PLP2, PPM1K, PRKCB, AKAP9, MDFIC, ARMCX6, ATP13A2, LAMP5, NR3C1, UNC119, DHRS7, DEDD2, ODC1, DPP4, SULF2, ZNF800, GOLGA4, SMPD3, CXXC5, PDPK1, CPLX1, SCAMP4, EPHA2, KDM5A, PLD4, FCHSD2, UNC93B1, IL18R1, SDE2, GOLGA3, TGFBR2, IGF2R, CDK2AP2, CXCR3, IDH3A, MVB12B, MAST3, GIT2, KLC1, PPP1R16B, ZMYM2, TP53I13, SPCS1, SNX9, IRAK4, USF2, SSR2, PXK, TNNI2, USP46, SLC41A2, LRRC8D, GGNBP2, GZMB, RGS1, TEP1, ALOX5AP, CDYL, AKAP13, IFNAR2, SH2B3, IL16, MEF2D, RBM47, CYTH4, HM13, NIBAN3, MAP3K2, CYSLTR1, BCL11A, TGFBI, AP3S1, SCRN1, SELPLG, MAP1A, COBLL1, PLXNA4, EFCAB14, CLEC4C, SLC35A3, SLC15A4, FLNB, ATG13, DUSP22, GORASP2, BID, TMIGD2, MAP2K6, NCF1, FBXW11, P2RY14, THEMIS2, CBX6, DAPK1, ACBD5, IRF4, KCNK17, SLC33A1, GLT1D1, KCNK10, RUNX2, CCDC69, RNF4, APP, FYTTD1, DIDO1, CNPY3, SCN9A, SEC61A2, SCAMP5, GPR183, POLB, CCDC88B, DNAJC3, RASSF5, CD4, MAN2B1, SERPINF1, ERN1, ARF1, ADD1, PPP1R9B, CBX4, ITM2C, CCDC50, ASB8, GAPT, GALNT3, OTUD6B, CORO7, GRAMD4, B4GALT1, LGMN, FHIP1A, ABHD15, MIA3, MOB1B, TCF4, UBR2, CYB561A3, RRBP1, USP24, SERINC2, GTF2E2, LRRC26, MTMR1, KRT5, ZBTB10, ATF5, CIITA, DMTF1, ZNF652, NUDT17, CHD9, FZD3, VAMP1, CYP2U1, PIK3CG, OGT, FOXN2, ALG2, GRSF1, PRMT7, CTSB, SHD, CLIC3, VEGFB, SEC11C, SEL1L3, CLMN, PRKCD, ZFAT, SLC9A7, CHPF, PALD1, STX7, LLGL2, UFM1, TRAF4, SLC39A7, NFX1, N4BP2L1, ST3GAL2, EIF2AK4, SEC23A, ARCN1, CLCN5, PPIB, SERHL2, HYOU1, PCF11, PPM1J, CARD11, CBFA2T3, PACSIN1, IRF7

Column: BLOOD_BLD-2024-027692-mmc9.xlsx-Zhang_et_al-Unnamed_83
Genes (118): THEMIS2, OTULINL, SULF2, PLD4, S100A10, TGFBR1, FMNL1, ELF4, CCDC50, ZNF791, TIAM1, AXL, MIIP, MVP, CARD11, HLA-DPA1, CIITA, PLP2, ENTPD7, IRF4, GNB2, FGD2, PROC, IL4I1, PPM1J, ANXA2, LGALS1, DDIT4, TGFBI, MYCL, SPPL3, UPK3A, CTSV, WDFY4, CST3, SH2B3, PHACTR1, NTAN1, SCT, AKAP13, ARL4C, ACAA1, CTSH, UNC119, MAP4K1, ARHGAP1, CYRIB, SPIB, RGS10, TNNI2, HAVCR2, HLA-DMA, SEL1L3, RAB11FIP1, EED, KDM2B, ALDH2, USF2, PLOD3, HLA-DMB, BIN1, EPHB1, CALCRL, SLC41A2, TTYH2, IL3RA, MTMR14, PIK3R5, LILRA4, CDH23, ITGB7, PLBD2, LGMN, FBLN2, SLC12A9, VDR, GALNT3, CRIP1, HERPUD1, PPP1R14A, ST14, CLIC3, SLC1A4, YWHAZ, SYNGR2, FBXW7, SCN9A, THBD, SAMHD1, ATF5, SEMA4A, CYB561A3, NBPF12, NIBAN1, TSEN54, RPS6KA4, DPYSL2, SEPTIN9, GPR160, LTK, APAF1, BID, PTPRE, LLGL2, ITGAL, MYD88, DPP4, GPR183, UPF2, LILRB4, GPR65, SIRAL2, ENHO, INPP4A, KCNK10, FHIP1A, DDHD1, ACAP2

Column: BLOOD_BLD-2024-027692-mmc9.xlsx-Zhang_et_al-Unnamed_84
Genes (271): VMO1, APOL2, S100A11, DSC2, GBP1, AIG1, CSF1R, KCTD12, SAT1, SLC7A8, PRNP, BASP1, C1QA, SUCNR1, AP2A2, QPRT, FEZ1, CTSZ, RAB42, ATP6V0E1, ITGAD, MS4A7, FABP4, ACP5, GBP3, NPL, ABI3, CCL13, FUCA1, MT1F, NQO1, CSTB, SERPINB6, SCD, ME2, ITM2B, SASH1, CRYL1, GNPDA1, SLCO2B1, CPVL, NPC2, PKD2L1, CARD16, GNS, KIF1C, CCR1, SMPDL3A, ARL11, PDE6G, SPATA7, SQSTM1, SPTLC3, SCN1B, OSBPL6, RNLS, OSTF1, CD4, SDC2, CREBL2, SDC3, FCER1G, GIMAP5, C2, FOLR2, PLA2G15, FPR3, SLC1A3, PCSK2, PSAP, IGSF21, FMNL2, FABP3, NRP1, CXCL9, LY96, SPIC, CNDP2, RGL1, SEPTIN10, CTSL, STX7, NUDT14, CXCL16, CPM, RAB32, BCAM, TPD52L1, MRAS, HMOX1, ACVRL1, IFT74, SLC40A1, HS3ST2, SLC38A6, ADORA3, NBPF1, GLUL, ATP6V1D, BAIAP2, ETV5, DAB2, MS4A4A, BLVRB, FCGRT, SLC67A1, GPX3, PRCP, HOMER3, TCN2, LILRB1, TM6SF1, FTH1, PRXL2A, GATM, APOC1, ATP1B1, WSB2, TMEM37, EPB41L3, EPB41L2, CHCHD6, TRIM14, DYNLRB2, SLC9A9, CD300A, TSPAN4, SNX6, ATOX1, TMT1A, TIPE2, APOE, A2M, FARP1, LGMN, FTL, LILRB5, DENND11, TK2, FCGR3A, OTOA, TSPAN6, CD180, VCAM1, NAGK, GFRA2, SULT1A1, MCOLN1, MAF, KCNMA1, MGARP, KIAA1217, FGL2, ADAM9, CTSS, IGF1, TYROBP, SLC46A3, SDCBP, LAMP1, GBA1, CCND1, GIMAP1, HK3, SIGLEC9, HSD17B14, CTSB, PLBD2, CLIC2, TIMP2, NUPR1, CREG1, CETP, CDKN2A, NCEH1, CYFIP1, RNF141, PM20D1, CCL8, PLTP, FABP5, RAB20, TIMD4, PTMS, MSR1, ABCG1, AXL, CCL18, EPB41L1, GPNMB, ATP6V0D2, NR1H3, PMP2, CD59, MFSD1, RAB3IL1, ASAH1, CD5L, SCP2, CDKN2B, PLD3, LYVE1, CMKLR1, CD68, PLA2G7, CTSC, TPP1, IGSF6, LIPA, TRDN, ADAP2, IDH1, RNASE1, MRO, SLC48A1, CTSD, PID1, CR1, AIF1, EBI3, DNASE1L3, ACSM5, SNX10, TXNDC16, VSIG4, CCDC152, SLC2A8, HPGDS, NCOA4, GIMAP6, TRIM69, MS4A6A, TBC1D4, MPEG1, SNX24, FCHO2, FOXRED2, CD72, FXYD6, CST3, CTNS, SLFN12, ATP6V1C1, WWP1, GM2A, ITSN1, RAB10, RNASET2, HNMT, ADI1, ME1, KCNAB1, C1QC, CD163, COLEC12, SIGLEC1, SIGLEC7, SLC18B1, LPCAT1, GPR34, SYT1, GIMAP4, RASSF4, C1QB, TBC1D9, SCIMP, TRPV4, GPR137B, ACP2, DENND2D, UCP2

Column: BLOOD_BLD-2024-027692-mmc9.xlsx-Zhang_et_al-Unnamed_85
Genes (1593): BACH1, DZIP1, PNO1, AKIRIN1, CORO6, PCGF2, THY1, SDF4, RAI14, PCED1A, CYTH2, MXRA7, EPHA2, NR2F1, FCGRT, BMPR2, DAPK3, ZSWIM6, RFX2, RND3, NXN, TCTN1, RRS1, DYNC2LI1, PTGFR, MORC4, YES1, TUSC3, RHOC, BDH2, EVI5, MLF1, C1S, NFATC4, LAMB1, CHST3, IRF2BP1, TMEM54, BTD, EPAS1, KIAA0040, CCN2, FAM114A1, FAM3C, PHC1, TP53I11, INSIG1, AZI2, AIFM2, GALNT11, DCUN1D3, PPARD, PPP3CA, ADAMDEC1, FAM219A, TMEM185B, SLC39A7, IFITM2, RBMS1, NLGN4X, NGFR, PTGFRN, SLC27A3, SBNO2, FMO4, RAB1A, VAPA, PLCD1, VGLL4, PPRC1, SNAI1, DUSP7, ZBTB43, PTPRM, APOE, CNN3, TBC1D10A, DENND2A, CRIM1, TSKU, AKAP12, LRRC10B, CRH, CCDC80, PPFIBP1, ZBTB22, VCAN, MICALL2, IL17RE, FKBP7, ANGPTL2, FBN1, MARK4, PDZRN4, FMOD, SFRP1, PABPC4, SNCAIP, BMP2, GIPR, SGCE, MACO1, LAMA4, CMTM3, REV1, PSME4, HS6ST1, CHST2, TNFAIP6, MPDZ, HP, ADAMTS7, IFITM10, ACP2, PLIN2, PARD3, FRMD4A, TCEA2, HMGCS1, CD40, NEDD4L, A4GALT, HMOX2, PLEKHM2, SCARB2, TMEM115, TRIP6, DUSP4, KLF9, LPAR6, KDSR, SAV1, KPNA4, LIF, CYP1B1, ID2, ABCA9, PDE1A, REEP3, AKR1C2, HIVEP2, CDKN1A, TLN2, NRXN2, PDLIM7, CTSK, ITGB5, CDKN1C, COL7A1, RTN4, MGP, CSGALNACT2, STON1, NDN, PFN2, BIN3, TEAD1, MORF4L2, TP53I3, CCND1, ARHGAP42, PGM3, ARHGAP31, NT5E, EFHD1, FNDC4, GNA11, NFIX, ZMYND15, ATMIN, STARD13, FBXO17, CBLN2, CDC42EP2, PLA2R1, SPARCL1, TMEM100, YWHAG, AHR, PER3, NINJ1, STAT2, WFS1, PDLIM5, GLUD1, ELL, PLEKHF1, TBC1D12, CHSY1, SSPN, SPATA18, CERCAM, RAB18, TNS3, BNIP3L, GATAD2A, TGFBR3, EFEMP2, NCSTN, MYO10, OPTN, PALM2AKAP2, UTP6, CFI, EIF4E, TOP1, TNFRSF11B, HNMT, APOL1, RFX1, BMP1, UBE2R2, ACVR2A, OTUD4, SLC39A6, GPD1L, LTBP2, NFATC2, PID1, PTGIS, CCN6, FST, ZDHHC14, TMEM119, CPN2, SESN2, PTX3, GADD45G, GPRC5B, NHSL1, GLT8D1, DCBLD2, ADAMTS9, SPTAN1, RING1, SOX9, EFS, SMURF2, ID4, MACROH2A2, BTG3, SPATS2L, ERN1, BHLHE40, SLC25A33, ZNF12, TMEM64, LAPTM4A, DOT1L, OLFML3, SREBF1, EMCN, ADAMTS1, PCYOX1, MCFD2, WFDC2, TSPAN7, EML4, UGDH, KIAA1217, SLC7A5, SH3RF3, MARCKS, UNC50, FOSL2, MAP1LC3A, UBAP1, NCALD, H2AJ, SHC2, DOCK7, FILIP1, PLAUR, SGK1, IFIT5, NDRG1, BLCAP, DNAJA1, CACNA1A, PTGES, SYNE2, SBF2, HECTD2, CHSY3, DENND2B, FAS, NFE2L2, PAPSS1, USP25, CYB5A, RAB7A, EXT2, SEPTIN4, MARS2, DMWD, RAB31, VCAM1, RNF180, COL6A3, RAPH1, GAS1, MRAS, TINAGL1, TM4SF1, EBF3, GEM, AKAP11, ARSJ, TNRC6C, EDNRB, PXDC1, SYDE1, NR2F2, JMJD6, PPP2R1B, SSH1, KCTD9, APOL4, SNX21, DGAT2, WWTR1, TSHZ3, EGR1, SERTAD1, NAB2, DYNLL2, FARP1, GPC4, WLS, ZNF703, SERTAD2, ATP10A, MAPK8IP1, RGL1, TMED7, NUP153, CSF1, TBX15, COX7A1, LGALS3, NHS, TUSC1, PPP1R12B, MT2A, TUBB6, GNPTG, CCL2, NET1, MAP1B, PMEPA1, TENM2, BMP5, SPAG9, APOL2, IGFBP6, CD81, KDELR2, NNMT, IRS1, MANEA, LRRC8A, CRY1, DUSP5, HTRA1, LRP11, MYADM, DDX24, NECAB1, C1QTNF1, MAFF, BGN, ENPP2, CTNND1, SRGAP1, PAK1IP1, APOD, GOLM1, MIMS1, DAB2, DUSP1, SCUBE1, LY6K, ABI3BP, NRXN3, COL1A2, RBP1, SIX2, OLFM2, LARP6, CPQ, TPM1, EFNA5, NCS1, SCRN2, MEGF10, FOXO3, SIK1, ADCY3, HERC1, TCF7L1, EGFLAM, HIC2, FZD8, HSPA1A, VWA1, NLGN4Y, TLR3, ZFAND3, PPP3CB, SHISA2, CD164, WDR86, UBQLN2, SLC7A10, DNAJC18, MAN2B2, S100A16, IRF1, EPB41L4B, NUMBL, ATN1, SYNE1, LAMC1, SEMA4C, LTBP3, TUBB2A, PURA, CCBE1, NOLC1, OBSL1, CDH15, TFPI, KITLG, NUAK1, NRG2, IFI16, AMMECR1L, LRIG3, TP53INP2, PPFIA1, HES4, DUSP14, HIVEP3, CTSL, PPP1R14A, SLC35F6, CD151, STK17A, MEDAG, GAL, CDV3, HSPG2, FHOD1, WWC2, PPP2R3A, YIPF6, TXNDC15, MMP28, IRX5, GRINA, NFIB, DOK6, ABI2, ZFP36L2, PPTC7, SPSB1, NDUFAF4, FOSL1, SHB, YTHDF2, FLOT1, TAF4B, RRAGC, CRISPLD1, PRKAR1A, RGCC, ERCC1, KDM6B, ANK2, SERPINF1, RIPK1, NAV2, INHBB, IRF2BP2, DIPK1A, FGF7, TFPI2, CFH, PREX2, SEC31A, ACVR1, PAPPA, AGTR1, TMEM176B, EYA1, ACBD3, S100A11, ARL4D, IRX2, RASAL2, BZW1, EPS8, ASPA, IL1R1, PTPRK, TRIM8, CAMK2N1, RAB35, DAPK2, KLHL21, NTRK2, RDX, TMEM200A, OASL, MTMR2, TMEM43, COL15A1, FBXL7, COL5A2, STK3, NPIPB5, MRGPRF, TIMM23, PRRX1, LRIG1, SOWAHC, POLI, TSLIG3A, PLCL1, MGAT2, PSENEN, TMEM37, E2F6, ATAD1, TEAD2, AFAP1L2, ARL4A, FAM13C, SEC24D, PARVA, PTPRG, NRP1, MAFB, EGFR, TNFSF10, PDLIM2, BOC, NME3, FRZB, LGI4, CDC42EP1, DIP2C, SLC26A7, NLGN1, CXCL12, DNTTIP2, GTPBP4, RASL11A, PANX1, SLC49A3, THBS1, HELZ2, ZFAND5, CTNNA1, SBDS, ZNF275, PICALM, RUFY3, MIDN, ST8SIA1, FOXO1, ATP2A2, LOXL2, COPS8, GINM1, BHLHE41, UGCG, PRICKLE2, CRYAB, ADIRF, ANXA5, APP, TCF7L2, LHFPL2, CXCL3, SPIRE1, SGCB, ZFHX3, GHR, ABL2, TSPAN8, PLOD2, ARF6, SLC19A2, CLCF1, SPRED1, NBPF9, PLA1A, KLF6, TIAM2, MT1E, RASD1, WNT4, TBX3, DSEL, HYCC1, FEM1C, HYAL2, FAT3, SLC67A1, IQSEC2, GPRC5A, NOL9, RGMB, NAV1, RAB10, ANKIB1, GABBR1, LPP, CRY2, FOXD1, SEC62, SGMS1, NFIC, ARFGAP3, CACHD1, AFAP1, NHERF2, PLAAT3, USP12, ADIPOQ, SMAD3, KIFC3, ERF, ARHGAP5, EDIL3, PSMD12, RCN3, SLC6A1, C2CD2, MARVELD1, PTGER2, RLF, TMEM150C, APOB, FSTL3, SLITRK4, SLIT2, NBL1, NUDT4, NRP2, IER3, DLC1, LACTB, MEIS3, TNFRSF10B, PDLIM4, USPL1, LUZP1, IGF2, FARP2, COL11A1, SMAD7, ALPL, IGFBP3, DENND5B, EML1, CDO1, PTPRS, BIRC2, SH3RF1, ANXA2, VASN, MAN1C1, ITGB1, DMPK, CTSO, NLGN2, DPYSL3, EPHX1, SLC2A10, SVEP1, CHST15, ARHGEF17, RNF217, COL5A1, SNCG, SLIT3, ADAMTSL3, DEGS1, SLC20A2, GBP1, MAP4, GNG12, MYO6, PAM, GPR88, LINGO1, SVIL, CILK1, ASAP1, GAS6, ZCCHC14, GADD45A, TBL2, CBLB, RDH10, FOXC1, AEBP1, FGFR1, ACSM5, PDE8A, ITGA1, HGS, PRKCA, S1PR3, TRIP10, POGLUT3, PLK3, FRS2, POLR1C, SDC2, EMILIN1, RBFOX2, PLOD1, TNC, APOL6, SPON2, TEAD3, BPNT2, APPL2, PMP22, SNAI2, NCAM2, SATB2, PAPSS2, PTPN13, FBXO30, NPB, IGFBP2, RRP15, PPM1N, PPP1R15A, PPFIA2, WASL, TNFRSF1A, EPB41L1, ITGBL1, TJP1, IGF2BP2, FZD5, NMB, MTARC2, LGALS3BP, ASPH, MAP3K6, BMP4, ABHD17C, IGFBP4, DRAM2, CTU2, TWSG1, ENAH, ATP13A3, SLC41A2, MAGEH1, MON2, MMD, FNIP2, DYNC1I1, ACO1, SRPX, MAGED1, FNDC1, DVL3, SLC16A4, COL28A1, PKD1, TSC22D2, ITGAV, PTN, SHISA4, PDGFRL, PTGS2, STAM2, TRAK1, MSC, RYK, SLC22A23, PEAK1, HAS2, TSPAN6, PRKCI, CDC42EP3, LPL, ANGPT1, OLFML2B, NR1D2, DDX5, TOB2, MYO1E, ARC, MAGI1, SOX18, UBR3, GLIS2, ZNRF3, RARA, TMEM98, HSPA12A, WTIP, PTTG1IP, PLEKHG5, LRRC8B, FGFR3, RGS3, MAPK8, GNAL, BAG3, FMNL2, MPRIP, ARHGAP23, NPR2, COL1A1, ZFHX4, HIC1, LPIN1, ARHGEF28, RUNX1, SH3PXD2A, CYBRD1, TRAF3, PHC2, SPRY2, SEMA7A, NUPR1, ERRFI1, GLT8D2, IRAK2, PTPN14, FBLIM1, VCP, CTNNAL1, FER, PCOLCE, SMOC1, NAA50, HSPA1B, BACE1, SH3D19, PTH1R, LRP3, GADD45B, CANT1, PLIN1, TNIP1, GJA1, SYNPO, NAF1, THBS2, HEG1, ADAM17, LATS2, TPM2, ARF4, LIMA1, HIPK3, DAAM2, CLIP1, MRC2, SCARA3, GLIS3, SMAD5, NANP, BTN3A1, ZNF565, TPST1, SPATA6, TMEM128, PI4KB, PXDN, TGIF1, LOXL1, PCDH18, ARL1, ACTA2, GFPT2, IPO7, PRXL2C, DCLK1, EPDR1, PHLDA1, ENC1, TXLNA, FAM110B, GFRA1, PTS, RHOBTB3, MYOF, GALNT1, DHRSX, IFNGR2, OSR2, TSPAN3, FMO3, CALCOCO1, TRIB1, SLC16A2, SLC35F5, FAM43A, ZNF608, AEN, CMTM4, LOX, THAP2, CEP170B, GASK1B, SURF4, BPIFB1, PGRMC1, MTCL2, ANK3, TSPAN18, CD44, SGPL1, HIF1A, DSTN, AMOTL2, FRMD6, TMED5, ICAM1, LDLR, TRAM1, EBF1, ENTPD1, MOK, RHOB, BPIFB4, COL4A2, SEPTIN10, CCN1, FNDC3B, EIF5, GPX3, IFNAR1, TMEM108, FTO, OLFML1, CSAD, KAZN, SNTB2, PITPNB, ZCCHC24, SMARCA1, ITM2B, TDRP, TSPAN4, DST, MMRN2, TSC22D1, ID1, ITPRIP, ABCC9, DMD, NIBAN2, PPP2CA, LEPR, GSN, RSPO3, NFAT5, CMTM8, CD248, CCPG1, ACKR3, WBP1L, TMEM176A, OLFML2A, RNF149, PNMA1, TMTC3, FMO2, HBEGF, MFSD2A, ARID5B, TMTC2, PLS3, ABCA1, PELO, ARMCX2, CLMP, NFE2L1, CEP112, CCDC170, PLXNA1, CLIC4, SSTR2, TAF13, MAP4K5, C1QTNF6, CTNNB1, EYA2, MYC, CHRDL1, TSPAN15, ATXN1, MCC, ZNF503, TSR1, LACTB2, HSD11B1, CD276, ACTN1, RFTN1, TMEM50B, POLR1F, SNN, FGFRL1, CMYA5, SLC22A17, RBMS3, FN1, CREB5, TMT1A, HK2, HMGCLL1, SLC4A4, ZNF37A, BMPER, CYP4X1, PRELP, RRBP1, PNPLA2, TMEM47, FAM89A, SLC39A14, SERPINE1, SGMS2, PARD3B, IKBIP, RRAS2, RALGDS, NCOA1, PELI1, BCL6, CCDC47, CSNK1E, SIAH1, SLC16A1, CCN5, TWIST1, NQO1, MAGED2, TFE3, ELL2, COL5A3, CDK17, CD59, ENG, CP, NR3C1, PHLDA3, FBLN1, ROR2, HMOX1, LAMB2, SEPTIN11, DDX21, PPP2CB, TFG, REEP5, ARHGEF10, TNFRSF12A, MAP7D1, NUMB, SPPL2A, MFHAS1, CACNA2D1, NR4A1, ZFP36L1, EFEMP1, MMP19, SPARC, NOTCH2, PON2, SH3BP4, KIF1B, FAM20A, FERMT2, ABHD5, FHL1, MXRA5, DCUN1D4, TF, CPEB4, FOXC2, KLF10, MID2, COQ10B, COL16A1, PTPRF, SASH1, MMP2, UAP1, PIEZO1, TCEA3, JAG1, MANBAL, HLA-F, SELENBP1, COPRS, TIPARP, CALU, TMTC1, GPM6B, MAPK6, ADM, SH3GL1, PTGR1, SMOC2, EFNB2, LMCD1, CNTN1, SOD3, TMEM63B, CNOT12, PPP1R15B, TMEM59, CHERP, KTI12, LRRC32, SLCO1C1, SH3PXD2B, RYBP, FEZ1, FAM20C, BTN3A2, TMEM132C, DACT1, GMDS, RHOD, ACER3, COL6A2, IGFBP5, CHD7, HOMER1, TOMM34, AKIRIN2, SLC22A3, HFE, ALG2, PEA15, TMEM175, CPXM2, MAP4K3, CHL1, KIF1C, OSBPL10, SIDT2, SULF1, DLGAP4, NID2, MEIS2, KLC1, CHI3L2, ATP9A, HGF, RAB22A, CAMSAP2, ZDHHC9, CRISPLD2, PLEKHA5, CYB561, NKX3-1, WNT3, UTP3, OSBPL1A, MDK, GALNS, OSBPL5, IL34, RAB21, RABGEF1, CD200, PLXNB2, FADS3, RARRES2, TSPAN31, SCYL1, LACC1, LZTS2, ZCCHC2, PARD6G, COPZ2, GNPNAT1, SLC7A2, ADAMTS4, SOCS2, MAK16, COLEC12, FXYD1, GOPC, URGCP, RHEB, TSPAN9, TGFBR2, WASF3, ZBTB4, SLPI, ETS1, PRRX2, PLAAT4, SAMD4A, EPB41L2, GGT5, BCAR1, ROCK2, SOCS3, DHRS3, SPRED2, RAB11FIP5, AK4, INSIG2, TLCD3A, TPRG1, NDEL1, EFNB1, AHNAK, NFIL3, EMP1, TBX2, UACA, KCNK17, VEGFA, ISLR, ADH1B, LIMCH1, SLC35C1, ODF2L, ADCY1, PJA1, TLE3, ERGIC2, EMC2, TPBG, RCAN1, TTC28, SLC4A7, CAMTA2, LMNA, MYO1C, TMEM45A, IL7, NEDD9, IFI35, SETBP1, NXT1, TRIM47, SPATA20, MXRA8, UGGT2, FKBP9, ZNF667, PDGFRA, PROCR, PLSCR4, CDC42EP4, SERPING1, TRABD2B, ZC3H12A, CXCL14, CAV1, COL6A1, SCARF2, UNC5B, SLC1A3, BBOX1, UBE2D1, H6PD, KDELR3, KBTBD2, PODNL1, PDE4DIP, TBC1D9, VGLL3, TIMP2, AKR1C1, COL8A1, GSTA4, RAPGEF2, SKI, IWS1, LRP1, NBPF1, EXT1, MAML2, RAB8B, TDO2, TNFSF12, FLNB, RRAS, NID1, PURB, SYNPO2, EMC7, LRRN3, ZNFX1, RARRES1, LETM1, PRSS23, DENND5A, MAP4K4, PPP1R13B, DGKH, CHST14, DSP, PER2, KREMEN1, PRPSAP1, MEX3D, SAR1A, PTPN12, ENPEP, IRX3, DCN, DPH3, TANK, HIP1, ELOVL5, SYNJ2, DDR2, ANTXR1, SNED1, NOP16, DLX2, IFITM1, METRN, PPARG, MCAM, ECM2, PODN, IL6ST, MMUT, GPX8, VEGFC, SLC37A3, PLEKHH2, OSTM1, SMARCD3, TGFB2, LEPROT, YIPF3, STIM1, SERPINH1, RASSF8, IGDCC4, SCML1, IL33R, ADAMTS2, NBPF10, MDFI, IPMK, RFTN2, NBPF14, TRIM2, ZNF532, MAF, NOTCH3, CEP85L, DNAJC25, ATP1B1, C1R, OSMR, FOSB, TIMP3, CDH11, ANTXR2, GGCX, ACSL3, EMP2, DPY19L4, APBB2, NRSN2, SNX7, SFRP5, VMP1, IFITM3, ABCA6, PLK2, RGL3, COL3A1, ZNF423, ZFYVE16, LUM, TUBA1C, CLSTN2, FHL2, ZBTB21, IGFBP7, EIF4G3, MYLIP, GLDN, PLCXD1, NBPF15, ASAP3, MED31, ALX4, CHRD, COPS2, CEBPB, ACVRL1, TRAF3IP2, SLC1A5, MAST4, NSG1, CFD, ABCA5, ARHGAP10, PLXND1, ABL1, LMLN, C1RL, LIFR, MARK1, GLG1, TIMP4, CUEDC1, SEMA6D, ALDH1A3, MAT2A, EHD1, GABRE, RAMP2, SDC3, NAV3, SORBS2, RAB20, MTSS2, FKRP, CYP27A1, RSPO1, HOMER3, TRIO, ANGPTL4, EEA1, GLI3, CALD1, CEPT1, AMOTL1, INHBA, STEAP1, CFAP210, SMURF1, PLAC9, NCKAP1, DSE, SUN1, CEBPA, CKAP4, C7, FXR2, RNF215, BOD1, ARL13B, SNTA1, PTK2, EHD2, RCL1, C1GALT1C1, IL18R1, INPPL1, FZD1, COL18A1, IL11RA, PPIC, MATN3, SHC1, IL17RC, SPRY4, ZNF655, RCN1, CRTC3, LENG8, PEDS1, ACSS3, FGFR2, RIGI, TENM4, TMEM50A, ZNF787, GPC1, ARHGAP21, MMP14, CYTH3, ITPK1, GPR153, MYO1B, PDGFRB, CYB5D1, PUS7, PTK7, YAP1, SDE2, ZNF117, KLF4, SAMD4B, FAT1, PALLD, RASGEF1B, TMEM88, CXCL2, FAM171A1, TAGLN, ESM1, PITX2, DLG5, STARD8, PLEKHS1, DOCK6, MAGT1, TESK1, IFNGR1, PGRMC2, STK39, ST6GALNAC6, NFATC1, CNTFR, SPHK1, LBP, PGF, CYP4V2, CAV2, CAMK2D, AASS, CNPY4, PLIN4, DENND2C, ITIH5, ADPRH, STEAP4, TNFRSF19, GIPC1, NCKAP5, NPTN, FZD7, S100A13, DYNC1I2, LDLRAD3, CD63, CDC42EP5, B4GALT5, PPP1R13L, JAM3, ZNF593, COL4A1, MRPL32, FKBP10, ABCA8, PTGDS, ANG, ZNF462, COL14A1, LTBR, PCSK5, CRIP2, IL15RA, CTSC, GNAI1, CTSF, RRAGA, SOCS6, STING1, G0S2, POM121, PHLPP2, PHRF1, ADRB1, IL6, SOCS5, ANXA1, ITPRIPL2, SERINC1, PLEC, SDC4, HOXB7, BICC1, SLK, UBE2H, TASOR2, STOM, FSTL1, PLEKHA4, PARM1, RBPMS
